Paper: PMC13509170
Gene lists read by software from the paper's tables and supplementary files (Rummagene). Names were converted to human gene symbols, whatever the organism studied; row order is not kept.

Column: v1.xml-Table_A2-Construct; v1.xml-Table_A4-Construct
Genes (6): CACNA1A, COX5A, F2, HPD, NDUFB6, PC

Column: v1.xml-Table_3-Construct
Genes (5): CACNA1A, F2, HPD, NDUFB6, PC
